Paper: PMC6541516
Source: Rummagene, which extracts columns of genes from supplementary tables. Genes are given as human symbols even where the study used another organism, and not in the table's order.

Column: v1.xml-TABLE_2-zHuman_gene
Genes (38): AP3B1 BLOC1S4 DTNBP1 RAB32 STX11 HPS3 HPS6 BLOC1S3 AP3S1 AP3M1 VPS41 VPS16 BLOC1S2 SLC7A11 SNAPIN BLOC1S5 HPS4 MLPH AP3S2 AP3M2 BLOC1S1 RABGGTA HPS1 RAB38 LYST AP3D1 VIPAS39 VPS39 RAB27A UNC13D BLOC1S6 NBEAL2 STXBP2 HPS5 VPS33A VPS33B VPS11 VPS18

Column: v1.xml-TABLE_2-Human_disease
Genes (16): LYST FHL3 DTNBP1 BLOC1S6 STX11 FHL5 ARC BLOC1S3 HPS3 HPS6 NBEAL2 DNAJC21 HPS4 AP3D1 HPS1 HPS5
